Paper: PMC8270686 (part 4 of 6)
Source: Rummagene, which extracts columns of genes from supplementary tables. Genes are given as human symbols even where the study used another organism, and not in the table's order.

Column: Table_3.xlsx-Liste_gènes_com_regs_Mut_SNP-Supplementary_Table_3
Caption: top 20 protein-coding genes corresponding to each pattern. Complete lists can be found in **Supplementary Table 3**  Click here for additional data file
Genes (509): STAG1, RAG2, FRYL, NUDT3, FMO2, JMJD1C, LRRC49, KCNT2, SPG11, STK33, MNAT1, FLRT2, EXOC1, PREPL, BEX3, JAG1, CFAP96, ORC3, OSBPL11, RARB, ITGB3, CNTN3, RBBP6, LOX, TIGD1, SMYD3, DDX50, YES1, CRIM1, USP33, TCEANC, FAM186A, BCL2L11, DHX30, IFIT5, AKT3, ANKRD50, DOCK5, OCA2, DLG5, GLT8D2, BTBD7, TPBG, ZNF146, NQO1, TSHZ3, SFRP4, ZNF136, NPY1R, SLC14A1, SERPINB6, LRCH2, MON2, IGSF6, PCMTD1, MT1HL1, RAB3GAP2, DOCK11, ZMYM2, MT1F, GOLGA4, DOCK1, ABCA9, CREB3L2, MT1E, DAAM1, ABI2, LMBRD2, SEMA6D, CHRDL1, TFB2M, ZNF711, TCEAL2, ANP32E, DYNC2H1, STMN3, TRIQK, SMAD6, SRSF11, LRP8, SLC35E2B, DNM1L, PAPSS2, APH1B, WDR19, EPHA5, GPC3, TENT2, ZNF287, FBXL2, JUN, RBM12, MPPED2, PUM2, ADD3, N4BP2L2, IQCH, ITGB3BP, CASP12, OBI1, LAMA1, GULP1, RBMS3, SAT1, CISH, ARHGAP42, CBLB, LRP6, ZFHX3, SLC25A15, CXCL9, FRS2, NRG1, SF3B1, CYS1, ZNF627, ZNF285, SLC39A10, ZNF493, STOX2, USP25, NUP160, ZNF280D, DAB1, ENOX2, AJUBA, RICTOR, NOC3L, HLA-DQA1, BHMT2, PDE11A, ST6GALNAC2, SUCNR1, RAB2A, ZDHHC17, ABCA8, DGKI, BEX5, EBF1, SYT14, TMEM139, INTU, CRABP1, ZBED8, PIK3R4, RANBP6, ZMAT4, CEP63, PTTG1, TATDN1, DMRT3, BMP2, CST6, U2SURP, DYNLT2, SGCE, THSD7B, CNN3, AAK1, ZFP82, LMO3, NALF2, LIMCH1, CRNKL1, GPRASP1, GPRASP2, WDR43, DNTTIP2, APOLD1, SPAG9, ADGRV1, LIN7A, ERMAP, WWC2, ZNF585A, PAK3, ICE1, TENT5A, IFTAP, EDNRB, LGR4, PGGT1B, TVP23C, SDCCAG8, SMARCA1, KLRG2, RPL17-C18orf32, IGDCC4, MAML2, EGR1, OSBPL9, PDS5B, QSER1, ISG20, AOX1, GCFC2, PTBP2, LIX1, DOCK3, CPSF6, RPGR, STX11, TASOR2, ALCAM, CLK1, RPL17, CETN2, PHF6, ZNF615, ANKMY2, PBX3, LATS2, MMP28, CDC5L, UTP14C, WDR86, CLIC6, ARG2, ZNF462, CORO6, SELENOP, CEP120, RGPD4, EBF2, SMC4, C1QTNF7, MSANTD2, BCCIP, THOC1, KMT2A, ANXA9, CNTRL, PDIA5, PKIA, ZC3H13, GCC2, CYYR1, FAT4, HLF, NUAK2, BBOX1, BACH1, HNRNPH1, IFI44, MGA, WBP11, OPA1, RGPD3, OMD, BAZ1A, COPB2, DLG1, SP3, EIF3F, EBF3, NF1, VMP1, ZFPM2, CEP350, EIF3E, EIF2A, THSD7A, ZNF518B, CLEC2B, LIPI, UQCC5, MTREX, EFCAB13, ZNF292, PRRX1, DDX43, ZNF432, ANKHD1, ASXL3, FMOD, DDX1, CAV2, ANKHD1-EIF4EBP3, MSH3, TMEM178B, KIDINS220, GRIP1, ZC2HC1A, RADX, ZNF610, HTR2B, CD36, ZNF24, HAUS1, CXXC4, P2RY14, RGPD8, RGPD6, SLIT2, EYA2, ARID2, ORC4, COL9A3, WDR17, RAB30, GABBR2, SLC16A9, TOMM20, SCN4B, LPAR1, SPMIP8, S100A13, ZNF791, NAP1L3, SERTM1, PAK1, RUNX1T1, CFAP68, NOP58, PLCE1, NUPR1, NPM1, CRYBG3, C18orf32, EPHA3, GJA1, CDC42BPA, GABRB3, ZNF638, TSPAN5, CD69, GPR183, SLC25A29, DPT, TMED5, MIA3, PSIP1, CUX2, NAE1, MAP3K13, WASF3, ZNF195, VRK2, ARL4D, KLHL28, IGFBPL1, DDX59, ZNF451, NAP1L5, NME7, TRMT10C, HKDC1, FOS, TRDMT1, NUP107, FRAS1, ZNF185, ZNF84, ZNF729, ATP7A, TCF4, HSD17B4, DNAJC13, BHLHE41, DYNC1I2, MAP3K7, ALG11, TARS1, DDR2, MIOX, RPGRIP1L, ZNF300, PCLO, RNF128, ITPR2, CYP24A1, HGF, CD96, CHD1, ARK2C, TRIM2, SCUBE3, OGN, NIFK, VRK1, LTV1, GPBP1, FZD3, CA4, ATOH8, WDR75, LINGO2, NSA2, HEATR5B, NEB, ID3, TMEFF1, ROCK1, ZNF449, TRPM7, SMOC2, ATXN7, TWF1, C8orf88, GXYLT2, ZBTB20, IFIT1, ZNF644, ADIRF, BOC, MAPK8, SELENBP1, THAP12, FAM81B, MT1G, PGAP1, TRPS1, WDR89, ANAPC7, TRA2A, MTNAP1, INPP5J, GALNT10, ZNF277, PCNX4, RIT1, MIER3, RASA1, NEBL, HLTF, TP53BP2, SLC7A2, BTAF1, FAP, ZBED5, ARMCX4, TBCK, BLTP1, PRDM2, ANTXR1, HNRNPU, FOSB, PPP1R9A, CHD6, SCN3A, CCNG1, MXRA5, DMTF1, ATP11C, MARCHF7, ART4, TRMT11, ABCA1, TMEM165, BCAS2, CTTNBP2, ATP6V0E1, MT2A, ARHGAP28, MICU3, ANOS1, SPEN, EML4, NCAM1, AKAP9, ID1, ITGBL1, ZC3H15, ZEB1, RPF2, CADM1, PDE10A, ANKRD6, MT1X, SLC39A6, ZNF248, DDX25, GNAI1, CDH16, ZNF540, GPX8, IP6K3, CALD1, MSH6, HBP1, MAP2, CCDC85A, MT1H, NFIA, TMEM47, KNSTRN, ADGRG1, HECTD4, ZNF43, FOXP2, ARL3, RAP1GAP, CLIC2, AFG2A, SCAND3, MSANTD3-TMEFF1, PHF20L1, RERGL, FILIP1L, ESR1, TBK1, MATR3, HSD17B6, NUCKS1, BBOF1, ABCA6, TENM3, FBLN2, TIPARP

Column: Table_3.xlsx-Liste_gènes_com_regs_Mut_SNP-Unnamed_1
Caption: top 20 protein-coding genes corresponding to each pattern. Complete lists can be found in **Supplementary Table 3**  Click here for additional data file
Genes (428): USP31, ABHD17B, CDK2AP2, RET, NUDT7, MPRIP, BMP2K, SYNGR2, HNRNPUL2, RAD51AP1, GGNBP2, SMIM3, CGN, PPP3CB, RFC2, TUSC3, SLC6A6, ZNF814, RAD1, TAP1, SULT1C4, H2AC16, HLA-DPA1, LSR, ALG2, RNF149, VCPKMT, TP53INP1, FKRP, PTPRF, LMNB1, CLN8, CIB1, WNK1, LPIN1, CEP76, RAPGEF5, FAM149A, LAMA5, CLDN16, CUL4A, DUSP23, TMEM70, PLIN3, YIPF4, ADAM12, FA2H, NPM3, CLP1, PPP1R3D, ACYP2, DUSP22, CDC6, KCNK5, MGAT2, BLTP2, GNB5, PAIP2B, LPAR4, H2AC17, GPX1, SIRAL2, C1orf115, BRCA2, E2F8, RNFT1, MIDEAS, CCDC85B, STXBP5, DSTYK, CEACAM6, RALA, GPR155, PPTC7, SYMPK, CFAP20DC, TNPO3, DNPH1, FH, PXDN, ANXA11, HDAC4, MEGF8, LYN, ILF3, TPM4, HLA-C, NUDCD2, PFKP, EFCAB14, UGCG, BLNK, MKNK2, CHRNA9, PWWP2B, REPS2, NPEPPS, TNFRSF11A, IL10RB, RPUSD3, FBXL15, SSH1, SOX7, GAREM1, SLC35F2, IDH2, ARPIN, NPFFR2, RAC1, SFXN3, CACNA2D2, ZNF160, SMIM14, MGAT4B, PRPH2, MCAM, SLC41A1, SCGN, KCTD12, SOD2, FAM117B, SAC3D1, TUBGCP3, G3BP1, MAVS, PBX2, ABHD2, PCDHB5, CRACDL, EPPK1, CLMN, ILRUN, RDH10, GOSR2, CDKN2C, LYPLA1, ARHGEF19, ARHGAP32, STK16, BRINP3, FREM3, HLA-B, HDIP1, PTBP3, PCDHB2, EPN3, BAX, AKAP19, POFUT3, TXNL4A, SHFL, SUCLG2, B3GNT7, KPNA6, MREG, ASB1, OLFM3, COL15A1, PRKCD, SLC10A4, ARPC1B, RNF166, MICALL1, RIN2, UBE2V2, PARPBP, DERL1, PLK4, C12orf75, ADAMTS18, SHMT1, KANK4, CCHCR1, EEF2K, P2RX4, MACIR, USP28, EHMT1, PSMG4, PCDH7, RAB40B, ADAT1, RTKN2, POGK, HAS2, SLFN13, CASP4, CA10, EPS8L2, DENND2C, MAP4, ENSA, RNF24, RABEP2, SOAT1, DCAF16, ICMT, MTMR12, KCTD20, SDK1, SFRP1, OXGR1, AMACR, PPCDC, EI24, BAD, TGOLN2, WIPF1, CD40, TAP2, LSM14B, DUSP28, OTULINL, LUZP1, PIWIL1, BLOC1S4, ZNF704, KCNK1, WDR37, SLC22A3, LYSMD2, GNAL, FAM221A, MYDGF, RBBP4, POLR3E, RASIP1, DAZAP2, ADAMTSL3, H2AC12, DEPDC1, ATP11B, ULBP2, CNTNAP3, SELENOS, GID4, NCOA3, TOB2, LAMP1, UBE3C, TEP1, MAPK1IP1L, F2RL2, SNX12, DGCR2, ARL15, CENPL, NMT2, SDHA, BPHL, PRSS35, STX3, AVL9, TCF24, AFG3L2, ARPC5L, CYP27C1, IKBKB, OGFRL1, FAM174A, TSPAN18, MAD2L1, C2CD2, PLEKHG1, ALG1, YPEL2, GGA1, ARSB, ITGA6, PPP3CC, SLC25A43, MANSC1, RBM4, NAAA, TUBE1, GLS, UGGT1, SAP30L, RCOR1, PSMB8, CACUL1, KPNA4, KLF3, SEPHS2, ZNF747, ZBTB47, UNK, TADA2B, IKZF4, SLC15A2, PERP, ADCK2, MAGOH, IL1R1, ORAI3, PPP6C, STIL, NMU, THRB, DIAPH2, SRD5A1, RNF41, EMP2, KNL1, TGFBR3, C15orf61, HSDL2, QTRT2, AGPAT3, CHIC2, H2AC11, CNPY3, UNC5D, RHOF, MAP2K3, KLHL42, BEST4, APELA, RAP1GAP2, VPS53, PARP12, TAF15, PPM1K, ZBED1, MTUS1, DHTKD1, PCDHB14, MRPS12, RALGAPA2, TMBIM6, PCDH20, BTN3A3, CENPN, DHRS4L2, CCDC125, NFATC3, TM7SF3, BTNL9, GPR160, WDR76, PRKAG2, ZNF587B, SFTPB, SAXO2, NXPE3, SIDT2, JADE2, CYP4X1, H2AC13, ARHGAP27, APLNR, ZNF777, ATXN3, ZNF551, SYNJ2, LRRC8E, LRRFIP1, ATXN1, FBXO45, ATP11A, SEL1L3, TSPAN2, IDH3A, BTN3A2, GLRB, RNF125, SLC35A2, NFATC2IP, DCAF7, MMRN2, MSL1, SMCR8, NIPAL3, COA1, ASPM, AHCYL1, CCM2L, CIAO1, ZNF367, SIGLEC11, SAMHD1, SLMAP, TMEM223, SLC44A3, PCDHB15, THADA, HAUS5, ZKSCAN1, TAF8, UHMK1, HLA-A, SPATS2, PHACTR4, SUN1, CASP7, EPDR1, CD27, RAB7A, IFI30, TSPAN3, PECAM1, SERPINE2, TSPAN15, GCM2, IL18R1, ZNF440, SLC23A2, ABHD14A, ACER3, EIF4G1, TMOD3, RFWD3, FGF10, NFIX, DHRS4, METTL16, RASSF4, CXCL12, KCNK17, PACSIN2, FBP1, N4BP2L1, TUSC1, DDX52, NUDT19, SLC35E1, PDHA1, GRP

Column: Table_3.xlsx-Liste_gènes_com_regs_Mut_SNP-Unnamed_2
Caption: top 20 protein-coding genes corresponding to each pattern. Complete lists can be found in **Supplementary Table 3**  Click here for additional data file
Genes (195): MBNL2, LRP2, EPC1, ABTB3, KMT2A, DGKI, LIPI, IYD, GCC2, FOXQ1, CHD2, TMEM132B, ZC3H14, MMRN1, CISD3, CLEC7A, GNAS, PRKX, CCNL1, C4orf46, SERTM1, SNRPN, ERBB4, CFAP91, CLIC3, TMEM178B, NTRK2, MARCHF1, BICDL1, PLN, ART4, CST6, EPHA5, OMD, MT1H, CYP24A1, HSPBAP1, CCDC85A, AFAP1L2, MIA3, CDC27, CEP95, PDE11A, PLA2R1, HK1, ARHGEF12, PLA2G7, RADX, GPM6A, NUAK2, ID3, ZNF750, STC1, SCNN1A, COX20, NAV2, ID1, TSGA10, DIRAS3, ADGRF1, S100A13, ANKRD28, CCN1, OCA2, SLC5A3, PMPCB, SLC26A7, ASXL1, FAM81B, MBD2, TSHR, IQCH, NF1, LRP1B, DNAI7, SMAD9, LONRF1, MPZL2, CCN2, HSD17B14, LRP8, SPMIP8, ESR1, IFTAP, NPY1R, SLC12A8, DIO1, ANXA1, B3GNT9, BMP7, RGS8, INPP5J, DOCK11, PDGFD, AGTR1, WSCD2, SCARA5, CRYGN, ST7, HKDC1, UTRN, MIOX, WDR41, UACA, DDX43, KLRG2, ID4, RPL15, RPS6KA6, UPF3A, TPO, PAK3, ACSS3, TNFRSF11B, MRPS6, CORO6, ZMAT4, FBXL16, MRPL32, SHISA2, DMRT3, CLIC6, ZCCHC7, USP54, MT1F, PTPN4, TFRC, PKHD1L1, EFHC2, HSPA12A, EFCAB13, HBP1, BMP2, NALCN, LIX1, ZFAND5, ANXA9, MXI1, JUN, PUS10, PTK2, PCOLCE2, SLC25A15, IFI44L, CCDC102B, CCDC50, RAG2, DLG2, ZNF148, TG, SDCCAG8, SDC2, ECRG4, LIN7A, PARP8, KCNK2, FARP1, APOLD1, IPO11, LRRC15, SERPINB6, CFAP70, SNX2, TCEAL2, EML5, MT1G, NALF2, FGG, COLEC11, RBMS3, ZNF226, ANO5, ANKRD20A1, ATP6V1D, SELENOP, AKAP9, CIART, GABRB3, EPB41L5, CALCA, CLDN8, DAPL1, FBXO7, SYNDIG1, ZMAT1, CDR2, ARG2, ZBED2, SLC35B3, CTTN, UQCC5, STK32A, CDH16, SGCD, IGFBPL1

Column: Table_3.xlsx-Liste_gènes_com_regs_Mut_SNP-Unnamed_3; Table_12.XLSX-3_I_gen-pattern_I_thyroid_differentiation_factor-like
Caption: top 20 protein-coding genes corresponding to each pattern. Complete lists can be found in **Supplementary Table 3**  Click here for additional data file
Genes (43): PLA2R1, SDC2, EPC1, AFAP1L2, LRP2, ID4, ZCCHC7, SLC26A7, MPZL2, UACA, DNAI7, C4orf46, TSHR, PARP8, EPB41L5, CLDN8, PKHD1L1, ANKRD28, CFAP70, SLC5A3, NTRK2, ZBED2, SNRPN, PTPN4, RPS6KA6, SNX2, ZNF148, ZC3H14, CALCA, NAV2, CLIC3, MMRN1, SLC12A8, TG, MBD2, TPO, IPO11, CCDC102B, BMP7, IYD, CDC27, PLA2G7, SLC35B3

Column: Table_3.xlsx-Liste_gènes_com_regs_Mut_SNP-Unnamed_4
Caption: top 20 protein-coding genes corresponding to each pattern. Complete lists can be found in **Supplementary Table 3**  Click here for additional data file
Genes (230): DEK, NIPBL, ZNF302, SLC30A4, PLEKHH2, MTIF2, KDR, RIOK2, ABCA3, ADAM10, ARHGAP12, ZNF112, PLEK2, BDH2, PPIP5K2, LYAR, ETAA1, THAP1, RB1CC1, ZZZ3, NSRP1, SLX4IP, EXOC5, EPS8, ARRDC3, ZNF268, HOMER1, VEZT, COMMD8, TRIM23, ZNF140, SLC30A7, MTR, KCNE4, GOLGA8F, RBM41, PTPN2, TWSG1, DCPH1, SNX13, LCLAT1, STT3A, TUBD1, MITD1, MIX23, CCNY, ZNF14, ACSF2, DNAJC15, CMTR2, ARL13B, LRBA, GOLGA8N, HHEX, CD93, SOWAHC, GRB14, CEP162, SMARCA5, THUMPD1, DPY19L4, DPY19L2, ZNF430, METTL4, ZNF782, KTN1, SPMIP4, ESF1, ATP10D, ORAI2, HSP90B1, SS18, ELAPOR2, TASOR, LRRC1, BBS4, RIPK2, METTL14, TRAPPC11, FHDC1, ERGIC2, MIS12, SLC2A10, ATRX, GPR83, ZNF230, KANSL1L, TTC8, EMC2, EIF4E, TMEM263, TXNDC9, POLR1F, ZNF658, DNAJC10, PPIC, GLT8D1, ZNF417, FANK1, KHDRBS2, DUSP6, ZNF518A, TMEM231, LRATD2, ESRRG, DDX20, ODF2L, SLC10A7, RDX, ASF1A, CDKN2AIP, ATMIN, PUS7, ZNF823, HECW2, HDAC1, RPS24, ZBTB2, TAF1D, SPRTN, MOB1B, NAA35, ZSCAN16, DUOXA2, MTARC1, ACOX2, AASDH, VLDLR, WEE1, TNFAIP8, ZNF569, ZC3H7A, CDC50B, DSG2, POT1, PPIL4, BTBD1, MAP4K5, ZNRF3, ZNF180, KLF3, ZNF45, ANKRD12, COL23A1, CXADR, IFT74, WBP4, PDIK1L, KY, GNAQ, METTL25, ZNF800, EPM2AIP1, NANOS1, SMC5, ZNF217, CHM, RESF1, C21orf91, ZNF605, MDFIC, FER, LYRM2, SAMD13, PODXL, FOXE1, WDR11, THOC2, MAP4K3, NEMF, ZNF107, KCTD3, AGL, PLAAT1, CTNNAL1, PLS3, CAMSAP2, YTHDC2, ZNF273, FMR1, TMED1, TMEM135, METTL18, ZNF480, NT5C2, SCNN1G, SACK1H, TRMT10A, LRIF1, GOLGA8G, DHX29, CALCRL, CD2AP, ISM1, FZD5, TRIM33, ATG4C, UFL1, PWWP3B, PPP4R3A, RAD17, FBLN7, PLOD2, VEGFC, RSRC1, MARCHF5, PLPP6, KPNA5, RBM12B, EML6, LRRC34, NANP, DRC8, ZFP91, FZD1, PRDM5, KIAA0232, TRIM61, DNAJC21, PKN2, NPNT, ZNF594, B3GALNT1, ZNF91, AASS, CEBPZ, DMKN, FRG1, TOPORS, SUMO1

Column: Table_3.xlsx-Liste_gènes_com_regs_Mut_SNP-Unnamed_5
Caption: top 20 protein-coding genes corresponding to each pattern. Complete lists can be found in **Supplementary Table 3**  Click here for additional data file
Genes (259): RBBP4, RHOJ, NBPF26, LRRN3, RASSF8, FREM3, CLCC1, CNTLN, FGF10, ZNF260, MIS18BP1, NBPF19, GATA3, CENPN, IFT22, ARHGAP11A, ZNF492, FKBP14, ZNF367, CASP6, H2AC12, B4GALT6, CCDC15, ADAM12, H2AC16, TPR, PABPC5, SSBP2, H2AC15, FBXO11, CDC6, SLITRK4, SRPX, MEX3D, MYH10, DCAF12L2, EPOR, ERP27, DDX52, FAM171B, MYO3A, SPARC, MALSU1, HIP1, PPP1R3B, NMU, IFT80, SLC25A21, ESYT3, NTS, NPFFR2, PCDH20, SIKE1, PIWIL1, RAD51AP1, FREM2, USP1, TMF1, PLK4, FAM161A, SMAGP, IPO9, ULBP3, PLAGL1, BARD1, NBPF9, SUSD5, NES, TMA16, FBXL13, TCF24, ZNF681, SORCS1, FZD8, CTSZ, ZNF93, CNTN6, ZNF883, NBPF11, SRSF12, SMARCE1, RGS17, PABPC4L, BPHL, GNB4, UNC5C, DSC2, NPM3, IGSF1, POFUT3, KNL1, APELA, SCLT1, CENPK, UBXN7, CCDC127, APLNR, TUSC3, SHC4, ZNF850, MCAM, KCTD12, ZNF551, NBPF15, UNC13C, RALA, SUV39H2, MNS1, CHEK1, HAS3, ETV1, NAP1L1, ST6GAL2, RLN2, ZKSCAN1, RAP2C, CBX3, ZC3HAV1L, ADAMTS5, ADAMTS18, PXDN, H2AC17, TSHZ2, H2AC13, MCM6, DCBLD2, ARHGEF19, ZNF99, TCAF1, PRRG3, IGF2BP3, COQ2, TSPAN18, FAM111B, SFRP1, PCDHB13, WDHD1, APAF1, TTC39A, KANK4, NID2, CHRNA9, ASPM, AGPAT5, RCOR1, NASP, CENPL, GEN1, MAGOH, POGLUT3, PRDM11, ERI1, NUP58, SLC10A4, RCN2, H2AZ2, ULBP2, RFX3, CASK, DSN1, ESCO2, ATAD2, KCTD15, CXCL12, TIA1, PBRM1, DCAF12L1, POSTN, SKIDA1, GDF10, DNMT3A, DEPDC1, FBXO5, LMNB1, PCDHB2, HDIP1, SPAST, LSM14B, BRCA2, GXYLT1, MAD2L1, MCM10, E2F8, RDH10, HAS2, SGO2, FAM117B, TPM4, SKA1, PRSS35, CIP2A, SERPINE2, WDR76, SESN3, PLAG1, STIL, TNPO1, ZNF22, NBPF1, TEAD1, SMURF2, WNT5A, PBX2, ZGRF1, SSX1, TMTC3, CCDC88A, LLGL1, UNC5D, NBPF14, DHFR, CYP27C1, SULT1C4, GINS3, SAC3D1, CASP2, GRP, SPATS2, RHNO1, ADAT2, GPAM, H2AC11, NBPF10, CPXM1, CEP55, RFC2, SMC2, ADAMTS3, GCM2, MND1, BIVM, ZNF738, RFC5, ZNF326, CNTNAP3B, PIEZO2, TGIF2, CFAP20DC, ST6GALNAC3, PCDH7, HS2ST1, ITGA2, FANCM, SOX7, APOBEC3B, BFSP1, SKI, ZBTB34, ALYREF, CEP57L1, TIPE1, BRCC3, CCNB1, F2RL2, FGF12, PARPBP, KIF18A, MAP3K1, LPAR4

Column: Table_3.xlsx-Liste_gènes_com_regs_Mut_SNP-Unnamed_6
Caption: top 20 protein-coding genes corresponding to each pattern. Complete lists can be found in **Supplementary Table 3**  Click here for additional data file
Genes (162): SGCD, CRYGN, UTRN, PRKX, RADX, PPA1, SLIT3, DDX43, FAM81B, HSPA12A, TIGD6, CCN2, ZNF24, CLIC6, FBXO7, ZNF10, KCNK2, IFTAP, CCDC191, ZMAT1, CRTAC1, CFAP43, SPMIP8, USP54, ID3, HK1, DOCK11, DAPL1, DISP1, IFIT5, WSCD2, HBP1, NPM2, LRP8, BMP2, NSMCE1, ANXA1, ZMAT4, LRRC15, CCN1, RGS8, UBA6, LIPI, TNFRSF11B, SRP14, WDFY3, CEP95, IDO2, CCNL1, POU2F3, OPA1, HSD17B4, ZNF185, PDGFD, ANO5, STC1, CCNH, KLHL9, ECRG4, HSPBAP1, MRPL32, ZNF248, ZNF750, ZNF791, RPL17, LRP1B, NPY5R, ABTB3, SLC5A5, TSG101, CYP24A1, DGKI, OR5H1, MIOX, AK8, NALF2, DZANK1, BRAF, LCN10, TMEM39A, SLC25A15, SHOC2, FOXQ1, DRC3, LURAP1, MON2, TSC22D1, APOLD1, RAG2, PCOLCE2, BBS9, DIRAS3, FCHO2, CDH16, RBM19, FGD6, FCRL4, ZBED11, DIO1, DIRAS2, CD40LG, CORO6, ID1, STK32A, RBBP9, MORF4L2, ZMYND8, NUAK2, FBXL16, ZNF582, ADGRL2, CEP43, EFHC2, INPP5J, SCARA5, WAC, TXNDC17, ZNF460, C18orf32, COX7C, PLN, SERTM1, GPR132, KCNK15, OCA2, AGTR1, OMD, ACSS3, IGSF22, SHISA2, XPC, SYNDIG1, FARP1, KLRG2, COLEC11, TCEAL2, RPL17-C18orf32, CCDC50, TMEM132B, ZNF383, ANXA9, CCNC, IFI44L, SYF2, GPR4, CEP120, MARCHF1, CHD2, DLG2, NUP88, HHIPL2, ADGRF1, ZNF880, EIF2B2, ATG14, CISH, ANKRD20A1, HEBP1, CDR2, TTC23L, LARP7, NPY1R

Column: Table_3.xlsx-Liste_gènes_com_regs_Mut_SNP-Unnamed_7
Caption: top 20 protein-coding genes corresponding to each pattern. Complete lists can be found in **Supplementary Table 3**  Click here for additional data file
Genes (785): KRT7, FOXL2, OR10H2, TMEM14B, PKHD1L1, BACC1, KRTCAP2, GPR88, HBD, CNDP2, OR11A1, BEX2, ECT2, UTF1, PAX8, CLDN4, RPF1, KLHL8, TPST2, SLC10A5, FOXB1, CDC50B, ATP13A3, NPAS4, CDS1, SPRED1, FAM167A, TXNL1, B3GALNT1, SLC26A7, CEBPD, HAUS7, ARHGAP6, PHOSPHO2, KIR2DS4, SGMS1, HOMER3, DEFA3, VSIG2, FFAR3, IPCEF1, KNSTRN, OCLN, COMMD7, ZNF358, LRMDA, MAMDC4, SGPP2, DAPK2, PDIA4, GABRA6, CARTPT, MATN2, BPIFB2, QTRT1, TBC1D4, NHERF4, CYS1, ISM1, SLC30A2, PDIK1L, TAS2R1, IMMP1L, TMEM205, PRH2, DUOX2, DUOXA1, SLC25A45, HSP90B1, CPVL, CST4, MRPL44, MYO10, CHST1, TMT1A, HSD17B6, ERN2, FCHO2, FAM3C, RNF144B, IL15, SLC5A3, ALG5, TMEM125, EDA2R, DLG5, C1orf210, TMEM160, HSPA5, RPH3AL, TRIM34, PHF12, MEOX2, BDH2, GINM1, ADRB3, SELENBP1, TDRD9, MRPL1, BCL3, GJA1, SIAE, KRT18, HEG1, OR2B11, STARD13, ETAA1, OBSL1, NEK6, C11orf52, RGL3, ACSF2, EBF4, CYBRD1, QPCTL, MT4, KLF8, SDF2L1, PRR15L, PTH, OR10S1, LRP1B, CRYBG3, ST3GAL5, APLP2, CGB7, CYRIA, CTSB, ECRG4, RTKN, FAM178B, PRDM16, GPRC5A, COL8A1, PRH1, TBX3, SUCNR1, SYNE2, FMR1, ABTB3, TMEM50B, TMEM192, ALDH1A1, ZBED5, KLHL3, DUOX1, H3C12, TAS2R46, AKT1S1, MGAT4C, SLC22A13, EDDM3B, RRBP1, DUSP9, POLM, OGDHL, LMAN2, DEFB126, C8orf48, ATP6V1C1, PHF21B, LMX1A, RASSF4, LRRC10, BROX, TMBIM6, PRKCZ, CCDC24, RHOXF2, ABCA3, CPQ, EPGN, TAPBPL, POU4F1, ZNF772, NRARP, ZBED2, NEUROG2, FBLN7, MTG1, RGS16, CSNK2A3, GADD45GIP1, AMY2A, EPHA3, DNAAF4, NALF2, TSTD1, GPX3, DDIT3, VPS16, COA4, HTN1, KRTAP20-2, CRLF1, CLCNKB, KLHL14, SMR3A, TMEM263, AP1S3, RILPL1, SYK, MVB12A, IFT25, IQSEC2, PEBP4, DERA, ZNG1F, RASGRP4, DUS3L, CISD2, MT1E, CALCA, HID1, IGFN1, MT1G, TRMT9B, IYD, JUN, PLCE1, LGSN, LPIN3, ATP6AP2, SMAD9, DNAI7, BRAT1, PDLIM1, GALNT18, GFRA4, SDSL, KCNQ1, NUDT12, CIRBP, CDH16, MBOAT4, KIF22, GJA3, ZNF682, RGS5, FA2H, TAS2R42, SOD3, LPCAT2, GDPD4, MRPS6, SMOC2, RNF169, SALL1, BOD1, KRTAP4-6, MYO1D, SUMF2, HK1, SERPINH1, NT5C, S100A13, PRPS1L1, IGFBP7, AIF1L, ARRDC3, TCTN1, NMB, PLS3, INTS10, CITED2, OR4K1, LONRF3, TONSL, AFF1, CXCL9, ADGRL2, ATP8A1, ZNF680, GAL3ST3, MMP20, EPCAM, NPNT, KCNJ15, FUCA1, BMP2, TRIB1, SHISA2, MT1H, IL12RB2, SASH1, SLC35G3, APMAP, NME7, IL10RB, PLEKHH1, PCDH15, NDUFB7, ATP1A1, ZNF428, RAPH1, PARM1, TNFRSF11B, CFAP96, FBN1, CYP27B1, TMED4, ECHDC2, TFF3, GADD45G, HTN3, LRIG3, FKBPL, DHX34, FNDC1, COL4A3, PEF1, CRABP1, DMAP1, GOLGA8A, HOXD12, APOBEC3B, SLC33A2, GUCY2F, TBX4, DEK, CYB5D1, PIGY, RAP1GAP, ESAM, MTCH1, RXRG, CLDN3, SSU72, PLA2G2E, PIGH, MLLT3, CEP19, DMRTA1, DCTD, TRPM5, TPTE2, ZFHX3, SMAD4, H3C7, SLC2A10, NUP62CL, SLC4A11, SULT1C2, RAB17, GLCCI1, RAD21L1, NUPR1, MED22, NTRK2, AMY2B, FZD1, CREB3L2, KRT8, TMED3, BSPRY, PLPP3, CLIC6, MAFB, LRP8, SLC26A4, RCBTB2, CCDC85A, KRT35, ZNF620, CMTM4, ZNF614, LHFPL5, AAK1, PLEK2, ZNF875, SLC1A1, TBC1D24, AFAP1L2, PDE1A, SLC25A15, RILPL2, ZNF626, CDON, ARMC5, ZNF646, TP53TG3B, TFEC, CAAP1, TMEM230, FOXM1, NT5C3B, ID4, DGKI, BMP7, EGR2, TFCP2L1, KLRG2, ECI1, CDCA7L, RBM47, KLHL1, TMEM243, ATOH8, ANGPTL1, SMG9, HSPH1, SCNN1A, CLN5, HOPX, TG, INPP5J, MYLIP, EPB41L4B, ANTXR1, CELA2A, TFB1M, OTOS, IL1R1, WDSUB1, HSD17B4, NPBWR2, TRAPPC3, WDR72, IRS1, KRT71, STX5, CLIC2, LIPG, CROT, ATF5, MSANTD2, COL23A1, PRKAA1, ITSN2, CORO6, C3orf52, TAS2R10, CDSN, QRICH2, PTPRM, NPHS2, MROH9, ANKRD42, CPAP, NAA38, NPBWR1, CDH1, ISY1, SH3RF1, IVD, SPSB2, CALR, PPIL6, NKX2-1, PCNX1, NID2, ZFP41, PLA2G7, TMEM123, GCNT1, EDF1, NPW, PCP4, BRI3, SYNE4, EFEMP1, PRDX5, NTSR1, SYTL3, EMC10, GNGT2, LRRC75B, NR3C2, ZNF84, P3H1, SORD, ARHGAP8, KRTAP3-2, TBL1XR1, RELL1, PCED1A, F2RL3, CYBA, CHLSN, CSGALNACT1, URI1, VEGFB, PIK3R2, CPSF4, FCGBP, PDPR, FOXE1, MPV17, TKT, DEPTOR, UBTD1, GPR50, PDGFRL, WSCD2, LTBP2, SLC8A2, SLC9A4, ULBP3, ADCY9, ZBTB46, XXYLT1, ABCA13, PWWP3B, MAL2, RFTN1, ASAP2, POMT1, TBX22, TSPAN1, MT1F, STT3A, ZNHIT2, OR10J5, PBX3, NKX1-2, HGD, PLOD2, VEGFA, FREM2, MBD6, MMP15, GOLGA8G, TBC1D1, SLC12A8, RIOX2, CAPG, CHMP4C, KCNJ16, ST3GAL1, RINT1, IGFBPL1, PBX4, HHEX, MROH1, CYTH3, ST6GAL2, GRAMD2A, FAM174B, WDR17, MLLT1, C2orf15, RFPL1, HCAR3, ADGRG1, KDF1, HOMER1, SAT1, MRPS26, TSHR, SPECC1L, NT5C2, ANKRD40, FGFRL1, ENTREP1, KIT, PPP1R14C, CTBP2, IL3, ITPR3, FBXO7, CLDN8, SORBS2, POLR2L, ANXA3, EDN3, BCAP29, SYF2, TMEM245, HARS1, DMBX1, EBAG9, MAPKAPK2, BCL2, ARG2, PRTG, OPRD1, ALDH3B1, KRTAP9-3, TMEM267, FOSB, C9orf57, ZBTB4, SNTB1, DHRS7, SCPEP1, TMC4, ARL3, GLIS3, FAM13A, HPRT1, DPPA3, POR, ST6GALNAC3, PPP1R13B, CNTN6, TMPRSS13, SLC22A23, CERS4, SMCO4, ZG16B, RANBP3L, BMF, NUP93, SNX5, ERVW-1, SUMF1, LAYN, SDC2, SLC25A29, HIRA, NACA2, TTC17, DRC11, ACBD7, ID3, EIF3CL, ZMAT4, MAST1, MT1HL1, LRP2, RCBTB1, IFT74, NFIA, FCGR2A, UST, KCNAB1, D2HGDH, NXN, SLC75A1, CRYGN, SWI5, MBIP, FSIP2, SEC61B, GNAS, ADORA3, LITAF, PDIA6, CAV2, DUOXA2, STATH, FGF8, LEMD2, PGA5, MUC7, ZBED8L, C16orf89, ZNF581, TMEM171, TCERG1L, PEBP1, BEX4, MCFD2, PRKX, TAS2R13, VARS2, MIF, POLI, FBXL2, NINJ1, LCN12, FKBP2, MTARC2, MYO5C, CMTM1, ASAH1, EXOC6, VEGFC, PCCA, SLC39A14, PRAG1, RNF128, KCTD10, SNRPC, ZNF429, ID1, SLC43A3, WDR86, MPPED2, ELMO1, MISO1, SNX1, PARP8, ATAT1, ST6GALNAC2, ENPP5, TMEM91, MXRA7, ZNRF2, BHLHE41, GABRD, SLC20A2, MUC21, EXOC3, PANK1, GCSH, CD9, PXK, BMP8A, ATP6V1C2, GRAMD2B, PDPN, POLE, BBS10, TPMT, SCUBE3, DUSP14, CTNNAL1, SMR3B, PKNOX1, SH2D3A, CA4, DIO1, NSUN6, ARAP2, LMO3, ABHD17C, PDIA3, DIO2, STX12, HSFX1, GPRC5C, ENPP1, SPATA31A7, SPAG11B, WFDC2, CACNG5, CDC14C, NPHS1, OTULINL, IFNAR1, DPP6, VCF1, NPC2, MUC15, ARMCX2, VPS13A, SLC4A1, COL9A3, CADM1, CLIC3, LTA, SLC3A2, ATF6B, PDE8B, CCDC33, ABHD12, COX20, CD244, AKAP6, GSTP1, RBMS3, PNRC2, SNRPN, DNAAF19, CD151, DNMT3L, ZFP36L1, SLC39A11, SLC22A17, H4C15, PLVAP, DDOST, MRPL40, ZDHHC2, H4C11, MMACHC, FHDC1, NDUFB2, C10orf95, TPO, ZNF578, ZNF714, GPX6, MESD, FAM174C, TBC1D17, CTF1, H4C6, RALGAPA2, CGNL1, TREX2, H3C14, GSTT1, ZNF114

Column: Table_3.xlsx-Liste_gènes_com_regs_Mut_SNP-Unnamed_8
Caption: top 20 protein-coding genes corresponding to each pattern. Complete lists can be found in **Supplementary Table 3**  Click here for additional data file
Genes (41): ZBED2, TPO, DUOXA2, PTH, GCM2, DUOXA1, KLK12, DUOX2, RORC, PHEX, CAPSL, SCNN1B, FREM3, CEACAM5, SSX2, CD27, DIO2, KRT27, SSX2B, RSPH6A, CALML3, DUOX1, NMUR2, TG, C16orf89, TSHR, SLC26A4, GFRA4, AMY1A, SLC26A7, NKX2-1, KCNK17, OTOS, CWH43, TCF24, ZACN, ESYT3, KRT78, SFTPB, KCNK16, FOXE1

Column: Table_3.xlsx-Liste_gènes_com_regs_Mut_SNP-Unnamed_10
Caption: top 20 protein-coding genes corresponding to each pattern. Complete lists can be found in **Supplementary Table 3**  Click here for additional data file
Genes (66): ITPK1, VEGFA, MAF, NKX2-3, NETO1, PDE10A, TSHR, NRG1, NFIA, NFIX, PRKX, CNTN5, FGF7, TM4SF4, NCOR1, BCAS3, FOXE1, FOXA2, IGFBP5, XKR4, LHX3, INSR, CADM1, IGF2BP2, SYN2, SLC25A52, HES1, CAPZB, SNX29, ACMSD, SLC16A2, TPO, NEK6, MBIP, ELK3, PSORS1C1, DIO1, SASH1, B4GALT6, LPCAT2, SLCO1C1, GATA3, SULF1, SLCO1B1, DIO2, PDE8B, SOX9, SLC17A4, NR3C2, GLIS3, PTEN, CA8, THRA, DIO3, FNBP4, SIVA1, MC4R, USP3, NSF, PRDM11, SPATA13, ABO, SLC25A37, GNAS, ID4, VAV3

Column: Table_3.xlsx-Liste_gènes_com_regs_Mut_SNP-Unnamed_11
Caption: top 20 protein-coding genes corresponding to each pattern. Complete lists can be found in **Supplementary Table 3**  Click here for additional data file
Genes (24): SERPINA7, THRB, SECISBP2, DUOXA2, PAX8, SLC26A7, TSHR, FOXE1, POU1F1, IGSF1, SLC16A2, TG, LHX3, GLIS3, TTR, THRA, CRYM, NKX2-1, DUOX2, SLC26A4, TPO, ALB, PROP1, IYD

Column: Table_5.docx-0-gene_symbol
Caption: 15. The list of top 20 protein-coding genes (Figure 6) is also available in **Supplementary Table 5**  Click here for additional data file
Genes (19): TCERG1L, PKHD1L1, EGR2, CLIC2, ADH1B, IFI27, COL4A3, IPCEF1, TNFRSF11B, JCHAIN, ADIRF, ANXA1, MT1M, RGS1, TPO, HSD17B6, SUCNR1, HLA-DRA, DIO1

Column: Table_5.docx-1-gene_symbol
Caption: 15. The list of top 20 protein-coding genes (Figure 6) is also available in **Supplementary Table 5**  Click here for additional data file
Genes (19): HBZ, LMNB1, NUSAP1, SOX11, CDCA7, SULT1E1, HMGA2, KANK4, PRSS35, ASCL1, RRM2, DLGAP5, ANLN, HBE1, TOP2A, DLK1, PBK, KIF20A, UHRF1

Column: Table_5.docx-2-COL_NAME
Caption: 15. The list of top 20 protein-coding genes (Figure 6) is also available in **Supplementary Table 5**  Click here for additional data file
Genes (19): KLHL14, LRP2, SLC26A4, TG, NKX2-1, TPO, SLC26A7, KRT7, LIPG, PKHD1L1, TNFRSF11B, DIO1, DIO2, MUC15, ZBED2, TSHR, IYD, CLIC3, FOXE1

Column: Table_5.docx-3-COL_NAME
Caption: 15. The list of top 20 protein-coding genes (Figure 6) is also available in **Supplementary Table 5**  Click here for additional data file
Genes (20): OLFM4, GSTA2, PKM, CFL1, EPHX1, SCD, TRAPPC1, PRKCSH, TGFB1, LARP1, TOX3, CYB5R3, PLEC, ST6GALNAC1, AZGP1, PLTP, BANF1, HSPD1, COL6A2, RASSF3

Column: Table_5.docx-4-COL_NAME
Caption: 15. The list of top 20 protein-coding genes (Figure 6) is also available in **Supplementary Table 5**  Click here for additional data file
Genes (13): HLA-DPA1, HLA-DRA, HLA-B, HLA-DRB3, ADIRF, ADH1B, PDK4, PIGR, JCHAIN, HLA-DMA, PSMB9, TRIM22, IFI27

Column: Table_5.docx-5-COL_NAME
Caption: 15. The list of top 20 protein-coding genes (Figure 6) is also available in **Supplementary Table 5**  Click here for additional data file
Genes (18): AFP, HBZ, AHSG, FBN2, DLK1, POSTN, SOX11, COL11A1, MYH3, APOA2, HMGA2, APOB, ZIC1, HBE1, COL2A1, STMN2, DCX, EPYC

Column: Table_5.docx-6-COL_NAME
Caption: 15. The list of top 20 protein-coding genes (Figure 6) is also available in **Supplementary Table 5**  Click here for additional data file
Genes (19): RBM47, DUOX2, ATP8B1, AQP4, SLC26A4, SLC26A7, ENPP5, LY75, PTH, EPCAM, LIPG, TSHR, DIO2, KCNAB1, PPP1R14C, FOXE1, IYD, ZBED2, TG

Column: Table_5.docx-7-COL_NAME
Caption: 15. The list of top 20 protein-coding genes (Figure 6) is also available in **Supplementary Table 5**  Click here for additional data file
Genes (20): APOH, EPYC, SERPINA1, AMBP, ZIC1, AHSG, APOA2, TF, APOB, AFP, ITIH2, CXCL14, ALB, FGG, ZIC2, POU3F3, HOXC6, NHLH2, FABP7, FGB

Column: Table_12.XLSX-3_II_gen-pattern_II_thyroid_transcription_factor-like
Caption: genes obtained from comparisons 1, 3, and 4 (intersection 3 on Figure 2 and **Supplementary Table 12**)  Click here for additional data file
Genes (239): SMARCA5, UFL1, ZFP91, NT5C2, KTN1, METTL4, WEE1, EPM2AIP1, ZNF823, POLR1F, TRIM61, MTR, HOMER1, THUMPD1, CD93, TRIM33, ANKRD12, FHDC1, CEP162, ZNF268, ZNF273, HDAC1, KCNE4, ZNF480, MTIF2, SLC30A4, KANSL1L, ZNF112, TRIM23, PRDM5, ATG4C, WBP4, DSG2, PGBD3, RIOK2, PTPN2, MARCHF5, TRAPPC11, ABCA3, SLC10A7, PPIC, ZNF518A, RB1CC1, DPY19L2, SCNN1G, ZNF140, ZNF800, NAA35, TMEM263, AASDH, YTHDC2, ATRX, ZNRF3, JCAD, ELAPOR2, PLAAT1, ACSF2, TOPORS, ZNF91, FRG1, ADAM10, PPIP5K2, RBM12B, ZNF605, LRBA, ZBTB2, ZNF45, GPR83, TAF1D, TMEM135, KCTD3, COMMD8, PPIL4, RDX, NANOS1, ODF2L, ZNF430, CD2AP, GNAQ, TXNDC9, COL23A1, AGL, NSRP1, FANK1, RESF1, RSRC1, VEGFC, KIAA0232, MIS12, ESRRG, ZNF594, MIX23, HSP90B1, RIPK2, CXADR, SOWAHC, SUMO1, BDH2, ZNF180, BAGE3, CDKN2AIP, HECW2, CCNY, PLOD2, DUOXA2, ESF1, EXOC5, MDFIC, MAP4K3, RAD17, C21orf91, TMED1, KDR, KHDRBS2, PKN2, FZD5, POT1, PODXL, LCLAT1, TRMT10A, KY, CAVIN2, PLEK2, CHM, DMKN, EIF4E, DNAJC21, WDR11, GOLGA8G, LRIF1, MOB1B, ERGIC2, TUBD1, LRRC34, VLDLR, GOLGA8F, DUSP6, ZSCAN16, ARHGAP12, TTC8, DHX29, ZNF217, MTARC1, CEBPZ, SS18, ZZZ3, THOC2, EMC2, ISM1, SMC5, BBS4, CALCRL, SLC30A7, KPNA5, TNFAIP8, SACK1H, B3GALNT1, EML6, KLF3, SPMIP4, SAMD13, SPRTN, BTBD1, PPP4R3A, NIPBL, LYAR, CAMSAP2, TWSG1, GLT8D1, EPS8, DRC8, LRATD2, RBM41, METTL18, NEMF, PDIK1L, GOLGA8N, FOXE1, THAP1, ATMIN, DEK, DDX20, BAGE5, LYRM2, EEF1AKMT2, STT3A, AASS, ZNF417, HHEX, VEZT, ZNF14, ZNF302, SNX13, ARL13B, TMEM231, METTL25, ETAA1, PUS7, SLC2A10, PLS3, DCPH1, DMAC1, CTNNAL1, ARRDC3, ZNF107, ATP10D, RPS24, ZNF230, ORAI2, ASF1A, FBLN7, NPNT, GRB14, PWWP3B, DPY19L4, CDC50B, ZNF658, ZC3H7A, CMTR2, LRRC1, FMR1, ACOX2, FER, NBDY, DNAJC15, FZD1, ABRAXAS1, METTL14, MAP4K5, MITD1, SLX4IP, PLPP6, IFT74, DNAJC10, ZNF569, NANP, TASOR, PLEKHH2, ZNF782
